Paper: PMC8678401
Gene lists read by software from the paper's tables and supplementary files (Rummagene). Names were converted to human gene symbols, whatever the organism studied; row order is not kept.

Column: v1.xml-TABLE_E2-Marker
Genes (18): B3GAT1 CD14 CD19 CD27 CD33 CD38 CD4 CD86 CD8A CEACAM8 FCGR3B IL3RA IL7R ITGAE KLRB1 NCAM1 PTPRC SIGLEC1
